Paper: PMC8899124
Gene lists read by software from the paper's tables and supplementary files (Rummagene). Names were converted to human gene symbols, whatever the organism studied; row order is not kept.

Column: Table_4.csv--NameID; Table_1.XLS-Supplementary_table1-DEGs_and_C-JA-DEGs
Caption: The expression level of DEGs in Jasminoidin (JA) group and its corresponding modules  Click here for additional data file
Genes (517): CHRNG, TNFAIP1, PDPK1, C1QTNF12, TRIM2, HMGB3, ZCCHC7, KLF4, INO80, JUNB, PLPP3, HIBADH, EHBP1L1, PPCS, RACK1, SLC2A1, HP1BP3, CELF1, PLGRKT, SMPD1, DDX25, WASHC1, KCNJ12, ATP5IF1, ZFAND2A, NNT, PPP2CB, GZMM, GPAT4, HSPA4, TMEM68, HSD17B4, CRAT, EBNA1BP2, WDR20, TUBB2B, ARL8A, TMEM168, ATP2B2, MRFAP1, SYN2, NEDD4, AVP, TAF1D, WDR48, GREM2, TTC9B, SNX16, SLC25A11, WBP4, DLX5, DIAPH2, UBR3, PKIA, CPEB1, TIMM44, PBX4, SLC71A2, CCS, TPPP, GOLGA4, HSPA1A, EPOR, CNNM1, PLXDC1, FOS, HK2, PFDN5, CCN1, SPCS3, ARPC5, ZNF740, NELFA, KIFC3, LARGE1, MYO18A, NUB1, VWA1, CRYM, ADGRL1, LMTK1, ZFAND5, CNP, COPZ2, MOBP, JPT1, ALDH1A2, EMSY, HSPA13, PTPRG, MAL, SVIP, PDGFC, TNKS2, XRCC5, GRPR, LIMD1, STMN1, FER, PPP2R1B, CACNA1G, TMEM47, CFLAR, DNAJB2, TACC1, BLOC1S4, PDLIM1, TMEM161B, NRAS, ROBO4, IDS, BPTF, GTF2I, IFIT3, DDX17, IMP3, AKT2, KDM2B, GTF2B, KDM5A, ALOX12B, HDHD3, SLC17A6, AHCYL1, TSFM, LMO4, CREM, B2M, TYRO3, RBM4, GPX3, USE1, PDGFRA, C1D, ADGRA1, CASC3, RBM3, CRY1, CORO1C, SYT1, TXNRD2, FKBP5, SLC4A2, RAB40B, GRM3, CAMK2N2, OPA1, TAF9, DCLK1, LGALS3BP, MAX, PSAP, HDDC2, SOX11, PGS1, RNF150, PTEN, NPRL2, CGA, SIL1, TMEM51, COL6A1, KIF21A, MBD1, DUSP6, NMB, COX7B, ALPK3, VPS4A, RGS2, LRP5, DNAJC14, KPNA3, PCDHB3, HAP1, GLRX5, MAP2K4, ACKR1, BCAP29, CABLES1, SEMA6C, CMTM5, ADD1, SERPINE1, SGF29, CUTA, GSTA4, ADCYAP1, CRYZ, E2F5, GPX4, COPS7A, SEC61B, ARL4D, TBCE, MCM6, RB1, GAD2, TEX261, CRLF3, SCN2B, FBXO5, MAP7D2, CLK1, SLC25A23, AMPD3, XRCC4, CLINT1, ZNF35, RCN2, KHDRBS1, DPP8, NR3C1, LMNA, RAB31, MECP2, CDH10, HCRT, NPTX1, TMEM25, RUNDC3A, ZCCHC12, CETN3, SLC71A1, NAA15, SEZ6, S100A8, RFC1, CCNL1, PRKAA2, TMEM39A, IFT122, PAK1IP1, RARS1, GABARAPL2, PSME3IP1, BET1L, TEX2, ARV1, SYNGR1, SNAP91, OCIAD2, CXCL10, SIGMAR1, LIMS2, JCHAIN, SORL1, SPHKAP, KITLG, STK11IP, SPAG9, GFPT2, SEC61G, UBE2H, MATR3, CX3CL1, GBP3, EML4, SCN1B, SLF1, EIF3I, TWSG1, BDKRB1, PRPF8, CIAPIN1, DLX2, MPHOSPH8, PGD, NTSR2, APMAP, CCND3, ABRACL, CAPZA2, ATP6V0A2, IFNAR1, CYB561, LYST, INHBA, ENO2, FBXL15, SURF1, ABCF2, TMED3, CEP19, GFM1, CCNI, PLIN2, OXCT1, SLC22A1, SLC25A3, PSMG1, CCL3, PTGS2, TTC28, SLC13A3, MRM1, ERP29, GAL3ST1, COL17A1, C2CD5, GNG11, SRPK2, PITHD1, LZTFL1, RNF19B, PPIH, HOXB1, NINJ2, PDCD2, SNRPA1, PRPSAP2, CARD19, GOLPH3, KCNIP1, MAPKBP1, KLHL2, ATP9A, MLF1, NAT8, DNAJB1, DCTN2, CBX6, PCBP3, PRPS1, IFIT1, PRDX4, NTS, VPS36, DMAC1, BNIP2, FAM114A2, AP2A2, SH3PXD2A, NCKAP1, RBBP5, SPG21, VEGFC, CHL1, ANKRA2, GADD45G, PXDN, SLC16A2, SYMPK, SLC4A1AP, EPHA4, ZFR, IP6K1, CACNA2D1, GMEB1, GAPDH, ERCC6L2, NLK, RNF14, GLRB, CREB1, BLNK, TMEM234, OAZ2, MAPK8IP1, CEP72, PRXL2B, BZW1, HIPK1, TSR3, PRL, ARHGDIG, NDUFAF1, FRMD4B, SRF, CCL5, CARTPT, EGR1, FKBP4, EGR4, ELOVL6, CAT, MAT2B, FNDC5, DEK, ITGAV, DNAJC15, MFGE8, HNRNPA3, MIOS, SSTR2, AFG2A, DUSP4, NPEPPS, CDIPT, SFRP1, RPRM, KCNJ9, PIM3, FBXO33, STX8, ISCA2, CCSER2, LUC7L2, NACC2, SLC6A1, RDM1, FNDC4, CRADD, PEX11B, KLHL5, ROMO1, RPP21, NUDT19, H1-0, PFKFB3, PLCB1, KMT2E, SPARC, AKAP12, MYT1L, FBXL20, RBP1, SGCE, PAM, SMIM10L1, PRKG1, MCL1, ARAF, EPN2, RHOB, TEF, ATP6V1A, ANAPC5, ING1, RNFT1, B3GALNT1, MDFIC, SACM1L, LRRC57, PANK1, RAPGEF4, VDAC1, CNTN1, TTPA, IGFBP5, B4GALT6, GPR153, CLK2, FOSB, AP3M2, DBP, ARC, EMC3, CAB39, PPP3CB, SYT7, EPB41L1, HCCS, DACH1, ODF2L, TIPE1, POMC, PQBP1, TAGLN2, WDR70, AVPI1, RHOT2, RNF19A, CPD, NTM, DYRK3, GGH, DPP3, SPTBN2, CHST2, ABHD8, HIGD1A, MED12, KIF5B, DOHH, TMCO1, HMGCL, RNF130, ANAPC15, PPARGC1A, TMBIM6, TMED2, PPP2CA, UBE2E1, RPL31, FGFR3, ARF4, PRKCQ, BIRC2, DCAF6, LIMD2, CNIH1, CAPN7, NR1D2, ADGRL4, SCMH1, TFRC, EGR2, PDE10A, CTSH, CERT1, HSP90AA1, DKKL1, PLXNA2, MEF2C, GABRR1, TEKT5, LANCL2, S1PR1, CMPK2, ARRDC2, CD34, SH3BGRL, NUTF2, CLDN5, ZFYVE26, ATP6AP1

Column: Table_5.csv--NameID; Table_1.XLS-Supplementary_table1-DEGs_and_C-BJ-DEGs
Caption: Based on the expression profiles of DEGs in BA, JA, and BJ (Supplementary Tables 3–**5**)  The expression level of DEGs in BJ (combination of baicalin and jasminoidin at a ratio of 1:1) group and its corresponding modules  Click here for additional data file
Genes (465): SCRG1, TRH, HSPA1A, ARSB, USP45, GFAP, TIMP1, FOSB, CXADR, PPP2R5D, WTAP, ANKRD33B, COL6A1, MBLAC2, PMEPA1, UBE2G2, MPP3, PPARGC1A, NR2F6, SNX10, RNF150, PNISR, DCAF7, DBT, DDC, MPP2, NKX2-8, PPM1M, GAL, SGK3, SLC19A2, LBH, BDKRB1, LXN, MAP7D2, MEIS3, LINGO1, AK4, KMT2B, ERCC6L2, POMC, RUNX1T1, GPM6B, FOS, RPS6KA5, RRP9, SPARC, OPA1, MESP2, CTSH, BDNF, CFH, FBLN5, TOP1, PTPN5, LMO2, CCL3, FLNC, NDRG1, KCNK2, CCDC39, TSPAN4, RASL11A, PLSCR1, SDC4, AKAP12, PDZRN3, TIMP3, GRIN2C, PIM3, SLIT2, CMTM5, GTPBP2, IL13RA2, DENND5A, CALY, B2M, CXCL2, PENK, CPEB1, UBB, TFG, WDFY3, TIMM44, JUNB, LDLR, CRLF2, PTK2, DTX2, HAP1, CASC3, CPD, ARC, NPTX2, TTLL1, PTGES3, PDLIM1, CEBPD, PIK3CA, CCN1, SNAPC3, CD2AP, CDH10, LRPAP1, PROS1, LTBP3, RPL10A, PCP4, GJC3, MATN1, AIP, WNT10A, ESM1, NT5DC3, CNN3, FAR1, TBCD, UBE3A, OCEL1, ZMYM4, EGR1, KIF5B, SEMA3F, PPP2R1B, RB1, DNAJB5, RSRP1, PHOSPHO2, CIRBP, MTHFS, YPEL5, FOXG1, GSKIP, EFR3A, TUBB6, PLPPR5, IFIT3, ASPH, SPATA18, GTF2I, ICAM5, MBP, RBM4, ADGRL4, ABTB3, FOXJ2, ST8SIA5, BSND, AVPI1, SLTM, USP5, GGA2, TIPE1, SPTBN2, ASTN1, LARGE1, CD14, RNF14, JAK2, RASD1, TIA1, WBP2, ELOVL6, MTA2, SRF, RHOA, SNX3, ADGRA1, MBIP, HCRT, SACK1D, PRKCB, GREM2, ATXN2, KLHL13, RNF24, CNNM1, LDB1, H1-2, ELOA, CYTH3, PFKFB3, BTBD9, DNAJB1, B4GAT1, HACD2, CHST13, SOCS6, SYNC, GRHL1, SLIT3, SLC2A4, RGS11, PARP1, RAB39B, CRY1, EMC10, PTPRN, RAD50, HPGDS, GAS1, SOX11, LAT2, SKI, SLC25A51, TSFM, PELI1, BRMS1L, CXCL1, CLINT1, TARDBP, NUDT22, XBP1, SLC13A3, CAPN5, CGA, RALGPS2, ANXA2, ZDHHC20, SPRY1, PCBP3, SSTR2, GPR143, SLF1, PTGS2, JOSD1, STXBP3, KAT6B, CSPP1, CSNK2A2, GOLGA4, KLB, HMGB4, TSC22D4, BCOR, IGSF8, RB1CC1, SORL1, FNDC5, RBM3, NAT8, IFT25, VIPR1, CEP290, FAM120A, TARS2, RAB37, WIZ, CNP, CLK4, GLG1, ERBIN, ATE1, COL8A1, CCN2, PKIA, PLIN4, ARPC1B, AMPD3, SULT1A1, TCF3, RGS2, RBP1, IFT80, ATR, MORF4L2, DYNC1I1, CIRSR, SRGN, ZC3H6, TMOD1, DUSP4, GPR83, FNDC3B, SPP1, NDUFAF1, GNAS, SNRPN, TM4SF1, EMP3, R3HCC1, TBR1, FUBP1, ALDH1A1, KIF24, S1PR1, EIF4A1, GPR45, DUSP6, SPATA9, SLC66A2, KRT84, GLIPR1L1, UNC13D, FAM151B, KCNC3, FBXO5, DCAKD, COPS7A, WNT5B, ACKR5, LIMS1, GPR34, AFG2A, AK1, RAC3, ZFR2, ARFIP2, FAM220A, TENM2, NUDT19, DKKL1, NDUFC1, PCDHB9, IPO11, S100A13, TGFBI, ARL4D, OSMR, AKAP8, CYP1B1, FGF13, AGFG2, HNRNPR, MBD2, GADD45G, ANXA3, KRT27, PIP5K1B, RHOT2, NISCH, PIP4K2B, CAP1, CSF1, SLC4A2, ETV5, POLD2, CLIP4, LRP4, ACOT7, KRT33A, CLK1, ERRFI1, PLIN2, ADGRL1, DRC4, SBDS, CLDN5, CPOX, GZMM, GRM3, CFLAR, LIN7B, EPHX1, PLEKHA1, ZIC1, MTF2, RALGAPA1, KCNK1, GNG4, GLCE, UBE2QL1, MAS1, PDCD4, FIS1, ENTPD1, FEM1A, PRL, TMEM68, PPP6R2, ITIH5, PPP1R14B, TNIK, NIPA2, PER2, PLP1, COMMD10, TOM1, AP2B1, VAMP8, ISCA2, NTNG1, TTYH1, EIF3E, CORT, HEPACAM, PPFIBP1, VIM, NPTN, SERINC1, LPP, EGR2, PLA2G4E, SMAD7, EGR4, ETS2, PNPLA3, RYR3, SATB1, PHYHIPL, TEX29, ARG1, ITM2B, CLEC7A, PAQR8, DNM2, CCL5, RAPGEF2, ZFR, SMC3, SFRP1, CDK13, LSM8, ATN1, TUBB, SPTBN1, DYRK3, S100A4, FAM32A, IER5, MPHOSPH8, TSR3, PKD1, MOBP, ERO1A, UBA2, IGDCC4, PLET1, KPNA3, SHD, GPR19, SPART, HSPB8, DDOST, PLPP3, IFITM3, TTL, HEXA, TNFRSF1B, NCKAP1, CCK, DNER, KCNQ5, LYNX1, PDYN, BCAS1, MAL, GAD2, PCDHB3, MFGE8, KRT2, SWT1, NTS, CD34, AFF1, GJC1, C1QTNF12, SIAE, CTH, CALR, LSM5, PHLDA1, PAQR4, LRRK2, IGF1R

Column: Table_1.XLS-Supplementary_table1-DEGs_and_C-BA-DEGs; Table_3.csv--NameID
Caption: cDNA, 1,208, 614, and 600 DEGs were obtained in BA, JA, and BJ, respectively (**Supplementary Table 1**)  The differentially expressed genes (DEGs) of three-drug groups and cerebral ischemia (CI) related genes  Click here for additional data file
Genes (1035): CIRBP, JARID2, TRIM39, EMC2, ATP6AP2, NCSTN, VPS36, USP33, CAP1, PLSCR1, EIF4EBP2, TMEM161B, FHIP2A, CAAP1, TLCD3B, PDCD4, SLC4A2, NCOA4, TMEFF2, PIK3R2, DKK3, SEPTIN11, STOML2, ASB1, KBTBD11, MYO18A, RASGRP2, PER2, UFC1, DST, SGTA, GJB6, CASC3, PENK, NAA15, TMEM183A, ATRX, COPS8, STARD10, SERPINI1, UBE2QL1, BTN1A1, RASA1, HDHD5, ATP2B2, BMPER, CNP, ZMYM1, TCEA1, PIBF1, KLHDC3, SYT4, GPR143, VMA22, ACHE, SLC26A2, PRPH, NECAB2, TTYH1, SCYL1, CHL1, PITHD1, ULK2, SAMM50, PCSK1N, SNRNP48, GDAP1, ALDH1A2, HSPA4L, RCC2, CRMP1, ATP6AP1, KIF24, COL1A2, NAP1L2, PXDN, G3BP2, SLF1, PRKAA2, DUSP11, PNN, STUB1, MYT1L, REEP3, HCFC2, TIGD2, TEKT5, BRINP1, KMT2E, BSCL2, PPAT, EFTUD2, FBXL3, PDYN, SYP, SMPD1, S1PR1, CACNA1G, CLSTN1, CEP290, ITGB5, TMED5, DTX3, EXT1, YPEL5, GPR108, GOLGA2, APPBP2, BPTF, VIM, HMGCL, EPOR, CACNB4, USP2, SPNS2, CLDN5, LMO4, ARAP2, SRPK2, GABARAP, PER3, MFGE8, EMC3, AKT1, PGM2, PLXDC1, TMEM39A, MAFG, CACYBP, HMGB2, KIF1A, ATP1B2, RARS1, RND2, SLC12A1, CX3CL1, PURB, CELSR2, PTPRT, HNRNPA3, ORC6, CDH2, GZMM, STK25, PPP2R1B, CAMK2B, ESD, GSR, MGAT3, NUDT3, GTF2B, PRRT2, PEMT, TRIM3, RNGTT, PLEKHF2, CCT4, CDC14B, TBC1D7, DDX10, APOE, STK32C, RALA, CH25H, SEZ6, MME, TBR1, KIRREL3, TARDBP, UBE3A, DDX17, SPNS1, CPOX, PHYHIPL, CCT7, LDB1, ANP32A, ADAM10, PPM1G, ZNF638, SH3BGRL, SLC24A2, IL1RAPL1, RDM1, KDM6A, ZDHHC8, LXN, CTDP1, TAB3, RIF1, AXIN1, RAB3B, FABP7, RMND1, STX8, CDS2, ZNF326, IFT74, NPDC1, KCNMA1, CCSER2, TMEM248, BCKDHB, PSME4, NUMBL, AHCY, CEBPA, CARNS1, TXNL1, CA2, R3HDM2, NNT, WNT5B, TPST1, B3GALT1, EHBP1L1, MCOLN1, SHD, PIGT, GABRR1, GPAA1, PPIL4, AMN, RNF167, TMEM176B, SEC61A2, GFRA4, SERPINE1, EMC10, RNF128, MAS1, PDLIM4, NLN, DCX, ZC3H11A, TPRA1, APOBEC1, MIB1, DIMT1, CDK5RAP1, ZBTB22, YAF2, SRSF4, ARAF, HSP90AA1, TMEM168, RND3, MBOAT7, DAGLB, CYP1B1, ATAD3A, YME1L1, KDM2B, SF3B3, GRIA2, MPP3, PDE6D, PHIP, SNX3, MRPL39, BTBD9, ZIC3, PTPA, SMYD5, NTSR2, DIAPH2, SIGMAR1, PPP2R1A, PPM1D, UNC45A, BAG3, HMBOX1, STAG2, ANKRD42, PLIN2, ANKMY2, RPRM, SMC3, TM4SF1, RASIP1, SULT1A1, CBX6, OCEL1, PRMT5, PPP2CA, NCAPG2, CSK, CHST2, MLF2, ATP13A2, KPNA6, PPM1A, RIPOR1, RAD54L, UNC13D, EGR2, HIBADH, SAP30, NMB, PCNX4, RHOA, TESK1, SUZ12, ALPK3, CLK1, PPME1, TMEM158, RHBDL1, RNF187, DSTN, DLD, TMEM222, CENPB, DYNC1H1, BPNT1, CABP1, ELL2, VPS13A, MGAT1, SLC25A23, SCRG1, TRAPPC8, SARNP, FLOT1, SUDS3, CACNG3, KCNQ1, BOLA1, ADCYAP1R1, ATP5IF1, SECISBP2L, USP15, ZMYND11, RASL11A, PQBP1, AKAP12, EAPP, HDGF, FIS1, DIO2, CYCS, COPG1, NOL11, TMEM47, PPIL3, MPC2, SDC4, TTBK2, SRCIN1, CALB2, CSRP1, DESI1, CSPG5, RER1, GFM1, LYSMD3, CHGB, PFKFB3, TSFM, MTPAP, SMIM10L1, JTB, EPHA7, EFR3A, UBAC2, TAMM41, FLOT2, FAM220A, CHUK, ST6GALNAC5, HP1BP3, DHRS1, ASB6, COPS7A, TENM1, SLC2A3, SELENOT, VPS45, GPR19, ANKRD13A, ZNF35, DNAJC15, ANAPC5, MBIP, PXMP2, THRAP3, ABHD14B, SECISBP2, MNT, DUSP6, THEM6, COPS2, ANPEP, DRAP1, SEC61A1, HSPA4, KIF5B, RAB1A, XPO7, ADGRL4, CRAT, KITLG, HDAC5, SULT4A1, ZMYM4, STAT4, GNA11, PEF1, SLC25A25, NOP53, IER3, NUB1, WBP2, ZHX1, DUSP4, CREM, MTX1, IP6K1, MSC, CLK2, MRPL40, TIMP1, GUK1, SOX21, KCNJ8, WASHC3, AVPI1, MEST, EGR1, DENND10, ICMT, USP24, DCTN2, TRAFD1, KTN1, FAM3C, GTF2I, DTNB, RNPS1, ZNRF1, FRA10AC1, B3GAT3, OSMR, ZNG1A, SCIN, C1GALT1C1, CPEB1, CTSA, STIMATE, RAPGEF1, P3H3, PSIP1, PAQR4, CARD19, UFL1, COXFA4, CYB561, EBNA1BP2, PPP6R2, PKP4, GRAMD1A, NPTX2, FCF1, CDC42EP3, PAXBP1, ZFAND2A, BNIP3L, NPM1, CCDC85A, RNF11, CALML4, GCC2, KLF4, CEP131, LBH, EIF4G2, PGD, KCNA2, KLC2, TEX2, RNF150, RBFOX3, ERBIN, ACBD4, CADM3, PHF6, SCGB3A1, BCAP29, MCU, LSM1, TMEFF1, KDM5A, CRIP1, MAZ, SACM1L, MTMR1, NPRL2, FRMD4B, MAU2, CCS, MFAP3L, CD14, KCNAB1, LASP1, SSB, DIPK1B, KMT2B, KRT33A, AP3M1, GNL1, ABCD3, LCOR, RSF1, ESCO1, PITPNM1, IFNAR1, TUBB3, PELI1, PYM1, ACSS1, SLC6A13, MAGED2, ALKBH8, RSL24D1, PEX11B, PKD1, NFIX, JAK3, VPS9D1, ETV5, BTG2, RBM17, MED27, GAPVD1, SFT2D2, TMEM242, CNOT8, DNAJA3, LIMD2, VAMP7, GABRA1, METAP2, PSMD3, JPT1, WNT10B, HIVEP3, CNOT6L, FOSB, SLIT2, EIF2B2, LRRCC1, GPR162, USP47, PPP5C, KCNAB3, GUCY1B1, DEAF1, BCAT1, TM9SF3, LRP10, PARG, NCDN, DKKL1, REM2, FNBP4, RNF13, CCNE1, CHMP4C, CLIP4, DNAJC6, ADD1, DCAF7, SLC22A17, SYT5, TTLL1, PRL, APMAP, COMMD9, CLIP2, OLA1, NCOR1, PACSIN1, CLINT1, PCBP3, LINGO1, CLEC7A, NTNG1, CA4, STX7, MARCKSL1, MIOS, SMC2, UGP2, CRY1, EIF3B, HEPACAM, C1QC, PDGFA, RHOB, DDO, PTP4A2, FOS, PFKL, CDC42EP1, RETSAT, INTS6, SLTM, EBPL, SETD4, BOD1, PEX5, GAL3ST1, HSPA13, TIAL1, EIF6, GPR153, RTN2, CUL4B, TACC1, AK1, SNN, SEMA3A, SLC30A3, TRAPPC3, ACOT7, NNAT, MRAS, EIF3H, GRIK3, KCNN2, SYCE2, PCM1, ATN1, SWT1, ADGRG1, CLNS1A, B3GALNT1, C1QB, HSP90B1, IDS, WBP4, KCNC1, USP25, CFAP97, GRIN1, IGFBP7, SYNCRIP, GNG11, TMED2, CETN3, NCLN, ZRANB1, HERPUD1, GOPC, ROBO4, SLC44A1, ATP6V0A1, SYT1, PRAF2, RNF19A, NCS1, POLR3K, ABCE1, TRMT1L, CTH, PHOSPHO2, TMEM86A, CSNK1G1, PAX1, RNF114, CDH9, NOCT, HADH, ARL4D, FASN, ASB17, DDIT4, ATP6V0A2, ING1, KPNA4, PIM3, MAP4K1, GTPBP6, NOP58, MYCL, TENM2, PDGFC, HYAL2, CXCL1, RDX, TMEM38A, BSG, GDAP2, RABEP1, B4GALNT1, AVP, AIMP1, XPO1, COL9A3, INHBA, ADGRL1, ATP9A, KLF6, CCNL1, NEMF, ABHD8, OTUD5, PDPK1, DYRK3, TIMM50, DAPK3, FBXO33, REL, TIPE1, SERPINH1, DNAJB5, SCN1B, VPS29, PTEN, CHPT1, PRR36, ACTR6, KIF3A, GNA12, DLK2, C2CD5, ATP8A1, MPP2, EFNA3, MMRN1, NOC2L, RNF41, RALY, ARC, PAQR8, FKBP5, TIMM44, NEDD4, MAP7D2, ERRFI1, U2AF2, NKIRAS2, KCNS1, CRYM, ABCB9, SLC6A8, LAIR1, PDK2, COCH, RAB17, PARP8, OTUD1, ARPP21, RBM3, ING2, SLC17A7, TSC22D2, LZTFL1, B2M, FIP1L1, NACC2, LARP7, SMARCC2, CPD, STK16, SPTBN1, DMAC1, SPTBN2, SEPTIN3, UBA3, SMOC1, RALGPS2, WAC, APIP, DEXI, RSRP1, ARRDC2, TRIM41, ABT1, CIAPIN1, SKIL, CHRNG, DYNLT3, SPAG9, TAF1D, POLR2K, COA8, TNFAIP6, YIPF3, RAP1GAP, ATR, CCN2, USF2, SLC12A5, CRLF3, ACBD5, RIMKLB, MBD3, MYO1C, ETNPPL, SRRM1, PROSER2, PPM1B, MTF2, ZFP30, TINF2, CALU, NR1D2, RPP21, C1D, DNAJB4, PAK3, TANK, LUC7L2, EXO5, NLK, POLE3, GALC, PNPLA6, PIAS2, GOLIM4, SPPL2A, TPM1, RBBP7, GNPTAB, EPB41L1, PDGFRA, HCCS, CNTN2, ASCC2, TIA1, SSBP2, STK17B, ANXA5, MATR3, MED31, DDX25, BCAS3, HNRNPH1, EPHA4, PER1, ATP11B, PAM, SYF2, CCN1, CHSY3, PTPN5, TMA16, VDAC1, TXLNB, PAK1IP1, TUSC2, TMEM50B, PPCS, SORL1, PMEPA1, MED12L, BLNK, UGCG, CXADR, NRGN, NTS, CMTM5, RPL22, ARIH1, C1QL1, LRRN1, GPM6B, GMNN, MLST8, SLC30A1, MYO7B, NUTF2, THY1, NDST1, KCNH1, BDNF, FMN2, DHX15, YY1, COL4A1, MATN2, RNF19B, S100A13, TFR2, WSB2, VPS4A, CERS5, POMC, EGR4, SIN3B, TLE5, LAMC1, GJE1, NXF1, SGK3, IFT25, ENG, FUT9, PRPF8, GPRC5D, MFSD2A, PRRC2A, LY6H, NMD3, SMARCC1, AFG2A, GADD45G, RPS7, SEMA3E, NAP1L3, GEM, SQSTM1, TMEM68, SRSF6, ATP13A1, PTGS2, XRCC5, TAOK1, ANAPC4, MVK, CITED2, ZC3H6, GABRB2, TKT, NPTX1, EML2, VBP1, LIMD1, SLC4A10, FNDC3B, SLC35A4, FBXL15, SACK1D, NUMA1, SCN2B, BMI1, HACD3, C8B, HS3ST1, UCP2, GOLPH3, YWHAG, LIMS2, CEBPD, TFDP1, HLTF, CCT5, POU3F2, CGA, LGALS3BP, FBXO6, DDC, RGS2, KCNE5, CCL3, TEF, GRIN2C, PIP4K2A, RBBP6, RABAC1, MANBAL, PFN1, MYO1B, CSDE1, DNM1L, CHORDC1, MAP1B, VARS1, MRPS15, TNFRSF12A, SMARCA5, FMR1, SPRED1, TESC, SKI, CPQ, SETD2, JUNB, MAPK8IP3, PPFIA3, EVI5L, MOB4, VWA1, ARL8A, SLC25A13, CDC7, HNRNPL, PCMTD1, BANP, CERT1, CHCHD4, CEP19, EIF4A3, TCF7L1, STARD4, SH3D19, CFH, FARS2, TPBG, NXPH3, KIF5A, NONO, GOLGA4, PDLIM7, GRPR, B3GALT2, ORC4, BCAR3, DPYSL3, DNAL4, NAA60, JAK2, DPP6, CDH10, GRPEL1, VPS25, CUL3, ARL8B, GMPR, IGSF8, NME5, MIER2, MAP2, DNAJC1, TH, SKA2, CPNE6, ATF3, RAD23B, PRELID3A, MAX, H1-0, TMEM128, ADCYAP1

Column: Table_1.XLS-Supplementary_table1-DEGs_and_C-CIgenes
Genes (912): PYGM, MYH7, SCNN1A, PCSK2, APOC3, ANGPT1, ADRA2B, MTRR, RNF213, DKC1, SURF1, FGG, ADA2, TXK, IL23R, CNR1, CTLA4, NPY, CYBB, PPARD, SMG6, LTB4R, SETD2, GP1BA, F11, TTN, SLC2A10, CD4, SOD1, C4A, F12, SH2B3, THBD, ITGB1, PLG, SERPINA1, HIF3A, TRPM7, ADORA2A, NR3C2, BCL2L11, CREB1, GJA4, SGK1, SP7, SMAD3, CASR, PDGFC, PGF, SMARCA5, ALOX5, AGXT2, PSPH, TRAF6, VWF, ADORA1, CELSR2, ELANE, PLA2G15, LRP5, CYCS, TNNT2, ALDH5A1, ITGA2B, DSP, RASIP1, ZBTB41, TRIM73, TXNIP, MCF2L, FABP2, IFNA2, ZC3HC1, CD28, PRKRA, CX3CL1, STAT5A, PCNA, CCR1, P4HTM, F8, RYR1, CCL11, SUOX, MEPE, FOXE3, LTB4R2, TCF21, GALNT3, MT-CO3, HGF, CXCR2, NPPA, PDGFD, PKD1, SRSF6, NDUFAF2, PRTN3, PRNP, PSTPIP1, TYMP, HSPA12B, PEMT, MLX, GRIK2, CYP4F2, KCNB1, SELP, TSPAN33, CYP2C8, DARS2, CDH5, AQP4, FADS2, EP300, OCLN, CDH23, ARNT, PRKAR1A, B2M, PLA2G7, C5, AHSG, NOD2, NAMPT, FAS, KLF12, CSF3R, NPR3, PCNT, TCN1, ITIH4, FGB, TAFA3, PROS1, CRP, ACVRL1, DAPK1, GNB3, DEFB4A, VCAM1, BIRC5, GLA, ICAM1, SELPLG, SMAD4, EGLN2, SHMT2, MADD, FZD9, INPP5D, AKT1, KRT14, TMEM270, DNAJB5, MMP10, TNFRSF1A, BMP7, STC1, SCG2, COL4A1, ADRA2A, PRKCE, JUN, SIRPA, CD80, NR4A2, NDUFA13, MCM6, GRIN2B, INS, IDH2, NDUFC2, SPTBN5, CX3CR1, NGB, SORT1, KIR2DL1, IL18, MMP2, ADD1, IL2, GJA1, TNFRSF11B, CSN3, GGT1, CTNNB1, NCR3, CASP3, XBP1, RPS27A, ODC1, TLR8, ADM, PARK7, PDE11A, DLG4, ZDHHC20, KCNE2, GNRH1, CLEC12B, ZBTB7C, MTOR, TLR4, NKX2-6, IL10RB, ENPP1, TRIM2, PRKAA1, GNMT, MPO, TEK, CD36, MMP1, CYP17A1, IL18BP, VHL, SIRT2, ADIPOR2, GSTA4, ALB, NRG1, TNNI3, ADRB2, IGF1, TMEM163, MT-ND1, EDN1, PDLIM1, HAMP, ORM1, AKR1B1, HSD11B2, TGFBR2, DNAJC30, RASD1, AGT, ANGPTL4, JAK3, RORC, G6PD, P2RX5, PHF10, KRT8, NOTUM, SLC19A2, GDF1, HIF1AN, CD177, GFAP, SREBF1, SEC11C, LTA, KCNMB1, ENO1, HSPG2, JAK1, SLC8A1, ROPN1, ACE2, HSPA1A, EPAS1, ATP7B, APEX1, NTNG1, IL5RA, F2R, CXCR4, PDGFA, PPARG, TF, MT-CO2, CYP2C19, YRDC, PRKN, HMGCR, IL20, GUCY1A1, SMUG1, IL1RN, CDH13, SERPINE1, TGFBR1, UBAC2, HIGD1B, SCNN1B, NIF3L1, KYNU, IL1A, LDLR, CXCL16, MICA, ABCC6, ESR1, MKI67, FBXO7, GALNT17, FADS1, PPARA, GPX1, HLA-B, JAG1, CCDC180, TAC1, GSTT1, PTGER2, LILRB3, TXN, CPB2, NDRG2, MB, TBL2, IL16, CCL3, OTC, CLEC16A, SOCS1, AVP, ADA, AGTR2, P2RY12, STAT4, ROCK2, PTK2B, RBPJ, EGLN1, PRKAA2, EGR1, PTH, UGT1A1, PDZD4, KCNJ11, NIPA2, GCH1, MAPK3, TWIST1, HIF1A, PRKG1, S100A9, CHI3L1, GLDC, GCDH, TNFSF10, CXCL1, NEDD4, IL11, IGFBP1, BAZ1B, TRIM39, KITLG, RAPGEF3, F10, NAA25, RNF39, SLC6A4, FKBP6, ADRB1, GTF2I, ARHGEF10, IRX4, LARS2, GIMAP4, IL17A, EPOR, EGF, CD34, CBS, CETP, SREBF2, GCK, PAX2, SHISA6, GNAQ, HILPDA, NFE2, IL10, HMOX1, CFHR5, GCKR, SLC29A1, CCL5, NAGLU, TJP1, IL12B, HLA-A, MAT1A, DYNLT1, SLC1A1, APOM, XRCC1, PTPN22, CEP290, MYH11, IKBKG, HRH3, STAT5B, PIK3C2A, CREBBP, CYP2J2, IL12RB2, TET2, GH1, MT-ATP6, RARRES2, RETN, IL32, BCR, CD69, ACAT1, NPPB, AGAP2, MICB, ABCG1, KLRC3, EPHX2, ENOX1, GRIN3A, COL4A2, CTF1, TFPI, NF1, BCL2L1, TRPA1, RPL13A, GZMB, AMPD1, MRAP, GSTO1, IL6R, ATP13A2, HMGA2, TCN2, PSMB9, MMP12, LGMN, KLKB1, CLC, XDH, HLA-DRB1, S100B, PSRC1, KDR, CLIP2, ELN, LCN2, PDGFRB, HFE, SPSB4, SLC17A3, MATN2, POLG, ABCA1, ALCAM, MMP9, METTL27, UCP2, ANXA5, ASAH1, PROZ, HSPA8, RIPK3, HSPA4, TNFSF14, CFH, HRH1, ADAM17, F2, EIF4H, GRIN1, CCL2, CFHR4, AKT1S1, IL6, PON1, LGALS3, PPM1A, ENG, ZC3H12A, AGTR1, PSEN2, RCC1L, PPBP, HABP2, CFTR, VPS37D, MTAP, CRELD1, FCGR2A, MRAS, LAT2, ABCG8, CNNM2, STUB1, ALOX5AP, PON2, C3, H1-8, BCL2, ADCYAP1R1, IL2RA, ZFYVE21, GIMAP2, PITX2, ENTPD1, BRD4, TCF20, ZDHHC22, APP, NKX2-5, FABP3, F3, PTGS1, DECR1, GATA1, RNLS, TIGAR, ALDH1L1, IL3, NAGPA, SOCS3, HBA1, TGFB3, LIFR, APOA1, IDH1, PTGS2, HAVCR1, LTC4S, CALR, NR3C1, ADRA2C, MT-ND6, ASIC5, THPO, C4B, FGA, APOLD1, GGA3, SELL, LEPR, RBP3, BHMT, CD79A, SERPINB1, VEGFA, FUNDC1, SUPT3H, COG2, MT-ND5, CTSL, CAPN10, IGFBP3, CYP3A5, POU1F1, RTN4R, GTPBP3, HIPK2, LIPC, MFAP5, NR1H3, CITED2, CYBA, CHUK, INSIG1, CUBN, HRH2, ITGAM, APOD, EPO, ADAMTS1, HLA-DPB1, SP1, LIMK1, SLC9A1, IL33, CP, SMARCC1, NFKB1, GDF2, CLU, ECE1, ALDH2, PHACTR1, APOE, FLT3, ERCC4, SERPINA3, HAVCR2, TRH, CALM1, ADSS1, MIF, PIK3CA, ASPM, THBS1, ACTA2, KLK1, OBI1, PCSK9, HDAC9, MYT1L, CELSR1, PABIR1, MMP3, SLC19A1, MEFV, MAPT, NES, DDIT4, VPS18, SMARCA4, SPP1, OSM, FGFR4, NBPF3, CD40, STAT3, IL10RA, HP, APOA5, AQP1, MAPKAPK2, TLR7, TGFB1, MT-CO1, BRAP, SERPINF2, MTHFR, TNFRSF10A, VKORC1, SOD2, GABPB1, ERN1, GTF2IRD1, ACE, CXCL8, CHKB, LOX, MAFB, MMP20, BCL7B, HNF1A, XYLB, MLXIPL, SLC1A2, SERPINI1, PTGIS, TBXA2R, APOB, ZFHX3, CYP1A1, FLT1, GATA4, CXCL12, VDR, APOA2, F13B, PRL, PF4, ADAMTS7, KALRN, MGP, SLC22A3, CALM2, ABHD11, ADCY10, DKK1, CYP11B2, CTSG, RHOA, BARD1, NINJ2, PLPP3, SCN5A, CLEC7A, F5, ASXL1, HSPB1, ITGA2, MTR, SELE, AGER, CCR2, ARNT2, HYOU1, CCN2, COL2A1, ANKRD20A1, NOTCH1, TNFRSF1B, IL1R1, IL4, LRP1, TSPO2, CASP2, OLR1, HMGCL, ALPL, TTR, CA9, CPS1, KCNK2, ASNS, RAI1, OGG1, COL6A1, PARP1, AIFM1, MGARP, TRAF3, GP9, LEP, HSF1, MYLK, GDNF, PEPD, MAP2K4, ABCC8, FBXL4, KCNK17, ADAMTS13, ADIPOQ, PLXDC2, TTLL5, RORA, PRKCH, HIGD2A, IL21, GPR17, COL3A1, PLAUR, DCN, LTBP1, HTRA1, REN, ABO, APOH, MAPK1, EGLN3, CARD8, GP6, PECAM1, SCNN1G, IL12A, CDC42, NOS3, AIMP1, HLA-C, BAK1, PSMA7, BUD23, TLR2, TYK2, BPI, NDNF, MYBPC3, IL1B, HVCN1, AIF1, NOX4, CACNG1, HIGD1A, SULT1A3, LTA4H, MAP3K14, SIGMAR1, CD226, RPS9, MBL2, CIITA, CD40LG, GHRL, RXRB, FN1, NT5C2, FKTN, KMO, IFNG, PPARGC1A, MPL, EDNRA, BRAF, GTF2IRD2B, ZBTB2, ENO2, EEF1A1, FUT2, NSUN5, ABCE1, AKAP5, SMARCAL1, SET, SPDYE1, NOS1, UBE2D1, LRP8, SERPIND1, GTF2IRD2, PEAR1, MEF2A, CSF2, PIGA, ANKS1A, ST6GAL2, TNFSF4, ZNF354A, HSPA5, TRIM50, PDE4DIP, MAP2, MT-ND4, ANGPT2, IFNA1, ITGB3, CDK5, CD14, ASIC3, CAV1, DRD1, NPTX2, SRSF3, TRIM74, C3AR1, NEDD4L, NOTCH3, CALB2, NLGN1, KIR3DL1, FARS2, TIMP1, HTR2A, PSMB7, ALOX15, MFF, HMGB1, ASIC1, CSF3, KNG1, PDGFRA, LPA, ITGB2, GRIN2A, JAK2, DPM1, CCR5, ABCB1, HSPD1, TIMP3, NOS2, COL5A1, PROCR, CAT, PROC, KLRC4, FABP4, CALCA, CYP2C9, ALKBH8, ZPR1, F13A1, NPHS1, GCLC, SAG, F7, PTX3, PRKCB, TP53, GSTM1, PTPN11, EDNRB, NLRP3, SERPINC1, RFC2, SST, CST3, MAPK10, CD8A, SERPINA12, TNF, KIT, AOC3, ACOT4, GPX3, CYP4A11, CLDN4, BDNF, SELENOS, SAA1, ZMPSTE24, KANTR, LPL, PLAT, LMNA, WDR12, ARL6IP6, MTERF1, PSMA6, TGFB2, HBA2, ABL1, LCAT, ERAP1, CKM, BBS2, BAG4, PDE4D, FBN1, ERRFI1, AKT3, FGF2, PAPPA, FOLH1
